Source: Rummagene, which extracts columns of genes from supplementary tables. Genes are given as human symbols even where the study used another organism, and not in the table's order.

Genes (17): PSMD1 RPS13 RPS15 RPS16 RPS17 RPS18 RPS19 RPS20 RPS21 RPS23 RPS24 RPS25 RPS26 RPS27 RPS28 RPS29 RPS5
Column: JCLA-39-e70058.nxml-TABLE_2-CSF_samples

Genes (13): PSMD1 RPS13 RPS15 RPS16 RPS17 RPS18 RPS19 RPS20 RPS21 RPS23 RPS24 RPS25 RPS5
Column: JCLA-39-e70058.nxml-TABLE_3-CSF_samples

Paper: PMC12217647
